Paper: PMC8742043
Gene lists read by software from the paper's tables and supplementary files (Rummagene). Names were converted to human gene symbols, whatever the organism studied; row order is not kept.

Column: 41598_2021_4042_MOESM2_ESM.xlsx-Supp_File_1-Gene_refGene
Caption: derived cell lines across three different genotypes FA-A (n = 4), FA-C (n = **1**)  Supplementary Information 2
Genes (416): TTC27, NETO1, DNAH14, USP53, HSP90B1, MAP2, MCM6, NOL4L, DNAH2, SIRT1, RASGRF2, KDM4B, GOSR1, MAGED1, RELA, PDK3, CECR2, THRAP3, TSR1, CCT8L2, CCDC149, NFATC3, PEAK1, SEC14L1, RBP3, MMP17, PDXP, HDAC9, USP17L2, ANOS1, ZPBP2, TUBGCP5, TMEM229A, SLC35G2, MBNL2, TENT4B, SLC22A17, DHX40, ZNF208, H2AC11, PLEC, UNC93A, SZT2, EARS2, ZIC2, BMI1, LRP1, ZNF768, ABCB1, PCLO, SPTAN1, PLXNB3, ADAMTS16, FASTKD1, FRAS1, PTGDR, CEMIP, ZIC3, ABCC10, NPIPB9, PARD6A, EPS15L1, GPAM, FIGN, SCML2, SUPT20HL1, CLGN, SERBP1, TGM1, RFX3, RFWD3, PDIA4, SYNJ1, OR5M3, KRTAP5-8, ZBTB40, PTPN21, MGA, ITGA2B, TRABD2B, GMIP, NPHP4, UNC79, ZNF479, MAP3K15, EGFL8, CDK5RAP3, KCNS2, TMEM151B, ABHD15, NKX2-1, HGS, UBR5, TTC12, EPB41L3, HDX, PIGT, FOLH1, NUDT1, ISL1, CADPS2, APOC1, DEDD, PKD1, KAT5, SYK, PLEKHA6, DOCK7, PPFIBP1, ZMYM6, DYNC2LI1, FREM3, ARL11, KIF24, KMT2C, ERBB3, DNHD1, SLCO1C1, RSKR, NLRX1, ZNF366, LRTM3, SZRD1, ANKFY1, ALG1, KCNT2, TENT5A, MUC4, KLRC4, HP, CHRDL2, WDR49, SLITRK5, TBX22, SH2D4A, NCAN, ADAMTSL3, NRXN1, CEP162, NEK11, FRMD5, TRPM1, ARTN, ADCY5, SRPRB, OSBPL6, MLH1, CLEC3B, PPP2R2B, CA5A, ADAMTS12, MAPK7, WASHC2C, ATRX, SPAG5, IPO8, MDGA2, MYO1G, TRAF2, KCNK10, UGDH, CNGB1, PCDH19, DOCK10, CFAP58, NBPF1, GALNT10, UBAP2, SYTL5, LOXHD1, DSCAM, ZBTB45, PPP1R15B, MAPK10, WBP11, DSG1, PLIN1, DACH1, CHD3, MED13L, TNRC6C, ASCC1, POGZ, NEIL3, FBRSL1, LCT, ABR, TRAPPC12, WDR44, BCLAF1, LTK, OR51F1, NSD1, UNC13B, JOSD2, SLC18A2, TRIM64B, F7, TIMD4, HIP1R, MAP3K11, CCDC24, TTN, AKAP9, PLCB1, VPS13C, TP53, SSBP4, ATP6V0D1, PAPPA2, OSBPL3, MFAP1, CLCN5, WDR19, NBPF19, EPB41L4A, TOP6BL, PLCD4, SLC24A1, SI, GRM6, CIMAP1B, AATF, A2ML1, SMCHD1, MOCS2, ZNF492, NAMPT, DNAH11, MYBPHL, MRPL3, TRAPPC6A, PRKRA, LGMN, ICA1, L2HGDH, CPXM1, NUP85, NKX6-2, LRRC71, ATP6V1C2, ASB8, UMPS, BPTF, AGTPBP1, ZNF568, SCFD1, GPC4, POLDIP3, CCDC191, CLDN1, PAXX, PTPRM, ZNF75A, LAMA1, CCNG2, ZSWIM9, LIPN, APMAP, SLITRK1, PTPRD, FGD2, CUL7, ATP1A4, EBF3, POU2F1, NPHP1, IGF2BP3, RIMS2, WDFY3, IGHMBP2, SLIT2, NLRP5, SSX4, CCDC197, SPATA20, FAAH2, POTEC, RASAL2, SRP14, KLRF1, PCBP3, ZKSCAN2, FBLIM1, ANK2, OPRM1, LARP7, PDE1C, PSMD1, NOAZFP, SEMA4G, SCN9A, SCN1A, DNAH6, KANSL3, EIF2AK3, KLHL2, DOHH, ZNF827, RAD9B, ZNF813, ZNF723, USP9X, KLHL31, PNLIPRP3, FZD8, RNF213, GRIN2A, UTP6, BPIFB3, CSMD3, CASP8, KDM1A, MUC5B, CA8, SLC26A2, LPA, OR52E8, CPVL, BCORL1, TBXAS1, DNAI7, CASKIN1, ACOXL, MCM3, KCNC3, CDKN2A, EPS8L2, CSNK1A1, MYH9, CD55, HOXA6, SCAF1, PLXNA2, MEIOSIN, OXGR1, NBPF15, RRP1B, ASB14, FAM47A, SRGAP1, COL6A3, ZNF91, CHRNA5, CHRNE, PHKA2, KCNJ15, TEP1, KIRREL3, SLC4A2, KRTAP4-9, CHDH, SERPINA1, SCAND3, KTN1, OPRL1, PROM2, ZKSCAN5, MAP7D1, DCHS1, AHNAK, BMPR1B, GTF3C1, MTF1, PRKAA2, EIF4G3, FOXO3, AKAP13, CCDC171, MORC4, MPPED2, NEFM, NOP56, DOK1, C4BPA, MRGPRG, FAT1, SSTR3, ARSA, DLL4, ITPRID1, ANKRD16, OTOF, PRSS50, TRPM7, IL20RA, PDK4, DMD, DZANK1, CRYBG2, TRABD2A, RALGDS, GREM2, ADGRB3, ZC3HC1, MTMR3, TEX14, MCM8, BAZ2B, SLC7A6, TANC1, CFAP57, SMYD1, ITGBL1, CIMIP2A, NRG3, GPR155, SCN5A, MAMLD1, DLD, ADAMTS6, NBPF12, RHOT2, CHAD, MINK1, TOB2

Column: 41598_2021_4042_MOESM2_ESM.xlsx-Supp_File_5-11q22_2
Caption: derived cell lines across three different genotypes FA-A (n = 4), FA-C (n = **1**)  Supplementary Information 2
Genes (6): TMEM123, MMP7, BIRC2, BIRC3, YAP1, CFAP300

Column: 41598_2021_4042_MOESM2_ESM.xlsx-Supp_File_5-18q21_2
Caption: derived cell lines across three different genotypes FA-A (n = 4), FA-C (n = **1**)  Supplementary Information 2
Genes (117): CNDP1, TSHZ1, POLI, NEDD4L, GRP, BOD1L2, SYT4, RIT2, HAUS1, C18orf32, SALL3, ATP5F1A, SMIM21, CNDP2, MBP, HDHD2, LMAN1, ST8SIA5, ELOA2, SERPINB4, ALPK2, FBXO15, PTGR3, CBLN2, PMAIP1, ZBTB7C, PIGN, SERPINB3, TMX3, SIGLEC15, CD226, STARD6, MAPK4, SERPINB10, GALR1, SOCS6, BCL2, DCC, SKA1, HMSD, RNF152, ST8SIA3, CCDC102B, DIPK1C, NARS1, SERPINB5, DYM, TNFRSF11A, MBD2, SMAD4, C18orf54, CXXC1, ARK2N, RAX, SMAD2, SERPINB2, MEX3C, ONECUT2, ZNF516, ZNF532, ME2, MC4R, WDR7, SMAD7, SERPINB8, ZNF236, FECH, CFAP53, CCBE1, TIMM21, PIAS2, MALT1, ELAC1, C18orf63, PHLPP1, KDSR, ATP9B, MYO5B, MRO, CDH20, DYNAP, ACAA2, TXNL1, ATP8B1, SERPINB11, ZNF407, CDH7, LIPG, LOXHD1, EPG5, ZCCHC2, RAB27B, RTTN, TCF4, CPLX4, SERPINB7, CYB5A, MBD1, SEC11C, CTIF, SETBP1, DSEL, SLC14A1, NETO1, SERPINB12, CDH19, RELCH, VPS4B, SERPINB13, CCDC68, RPL17, IER3IP1, PSTPIP2, ARK2C, DOK6, KATNAL2, SLC14A2

Column: 41598_2021_4042_MOESM2_ESM.xlsx-Supp_File_9-Gene
Caption: derived cell lines across three different genotypes FA-A (n = 4), FA-C (n = **1**)  Supplementary Information 2
Genes (16): EIF3D, RHO, RPL12, YAP1, RS1, BIRC3, RPE65, SCN10A, RNF17, RP1, CCT3, TMEM123, RPS5, PLK1, BIRC2, COPA
